Gene lists read by software from the paper's tables and supplementary files (Rummagene). Names were converted to human gene symbols, whatever the organism studied; row order is not kept.

Genes (8): ZNF394 LCK PSMB3 KRTAP17-1 EEF1A1 PTGDR2 PIDD1 RPL4
Column: medi-104-e44002-s001.xlsx-Supplementary_table_6-Gene_850

Genes (8): CD109 SLCO2A1 KRTAP22-1 CCL3L1 ADGRG3 CPSF4 OR51B4 JUN
Column: medi-104-e44002-s001.xlsx-Supplementary_table_6-Gene_851

Genes (8): KRTAP19-6 ZNF333 FBXO32 NEFL POLR2L OR52E8 MCEMP1 B4GAT1
Column: medi-104-e44002-s001.xlsx-Supplementary_table_6-Gene_852

Genes (8): CCL3 AP2A2 OR5P2 KRTAP6-2 MAML1 NSMCE2 ZNF620 RPL15
Column: medi-104-e44002-s001.xlsx-Supplementary_table_6-Gene_853

Genes (8): DDX41 ZNF619 PPARA B3GNT7 OR2T34 CCL3L3 HRAS PSMC2
Column: medi-104-e44002-s001.xlsx-Supplementary_table_6-Gene_854

Genes (8): KRTAP19-2 OR52L1 FZD4 H3C7 U2AF1L4 SEC13 TUBB ZNF354C
Column: medi-104-e44002-s001.xlsx-Supplementary_table_6-Gene_855

Genes (8): TBK1 ZNF382 H3C10 BTC ST3GAL2 KRTAP19-4 ZNF114 OR56A4
Column: medi-104-e44002-s001.xlsx-Supplementary_table_6-Gene_856

Genes (7): ACTG1 ZNF454 KRTAP15-1 PMCH FCSK CTBP2 SAP30BP
Column: medi-104-e44002-s001.xlsx-Supplementary_table_6-Gene_857

Genes (7): SRSF2 KRTAP13-4 GPR132 ARSL PACS1 IRAK1 ZNF543
Column: medi-104-e44002-s001.xlsx-Supplementary_table_6-Gene_858

Genes (7): PSMD2 ZNF354B PEX10 CCR3 ZNF577 KRTAP19-5 DEFB108B
Column: medi-104-e44002-s001.xlsx-Supplementary_table_6-Gene_859

Genes (6): OR4N4 PCCA BABAM2 S100A7A KRTAP23-1 ITGA5
Column: medi-104-e44002-s001.xlsx-Supplementary_table_6-Gene_860

Genes (7): KRTAP21-1 DOLK COLEC10 ZNF385A COX14 NPBWR1 GALNT14
Column: medi-104-e44002-s001.xlsx-Supplementary_table_6-Gene_861

Genes (7): POLR3K MAF PLA2G6 KRTAP21-2 BANF1 CCR4 CUL4B
Column: medi-104-e44002-s001.xlsx-Supplementary_table_6-Gene_862

Genes (7): SMAD2 ZNF713 SLIT1 H2BC5 PROS1 ZNF75A GPR39
Column: medi-104-e44002-s001.xlsx-Supplementary_table_6-Gene_863

Genes (7): TAL1 RPS6KB2 H4C8 FOXD3 STING1 PRKX SUZ12
Column: medi-104-e44002-s001.xlsx-Supplementary_table_6-Gene_864

Genes (7): SHTN1 MAGOH COX5A MUC6 NPW B3GALT6 B4GALT5
Column: medi-104-e44002-s001.xlsx-Supplementary_table_6-Gene_865

Genes (7): LCE4A TAF7 DGAT1 DYNC1I1 PRKAA2 CHMP6 NPB
Column: medi-104-e44002-s001.xlsx-Supplementary_table_6-Gene_866

Genes (7): COPG2 LCE2A OR2T10 C6orf120 VPS37D ZNF552 RBBP4
Column: medi-104-e44002-s001.xlsx-Supplementary_table_6-Gene_867

Genes (7): NFIA RMI1 B4GALT3 OR4F6 KRTAP12-1 SIGIRR BDNF
Column: medi-104-e44002-s001.xlsx-Supplementary_table_6-Gene_868

Genes (7): CDK5R1 LCE2C SFTPA2 AURKB OR10J5 HENMT1 ADAMTS4
Column: medi-104-e44002-s001.xlsx-Supplementary_table_6-Gene_869

Genes (7): MUC20 ZNF664 ADRA2C LCE2D APOA2 ZNF496 SOCS1
Column: medi-104-e44002-s001.xlsx-Supplementary_table_6-Gene_870

Genes (7): ALG8 RHOG LCE3B PTPN11 TFB2M ATP6V0A2 OR1D2
Column: medi-104-e44002-s001.xlsx-Supplementary_table_6-Gene_871

Genes (6): DPY30 MAPK11 TALDO1 FBXW5 KRT12 GATA2
Column: medi-104-e44002-s001.xlsx-Supplementary_table_6-Gene_872

Genes (7): MAN1B1 OR4N5 ZFPM1 UBE2Z TMT1A KRTAP9-8 NUP35
Column: medi-104-e44002-s001.xlsx-Supplementary_table_6-Gene_873

Genes (7): CITED4 FZD8 DCC PSMD4 H3-3A TMEM179B CCR10
Column: medi-104-e44002-s001.xlsx-Supplementary_table_6-Gene_874

Genes (7): MUC1 RPRD2 OR56A3 ZNF154 COL4A1 PSMB4 CD19
Column: medi-104-e44002-s001.xlsx-Supplementary_table_6-Gene_875

Genes (7): GAST ERCC3 AMFR SEMA4D TBL1XR1 ZNF771 IRF7
Column: medi-104-e44002-s001.xlsx-Supplementary_table_6-Gene_876

Genes (7): LPAR5 NAE1 IWS1 SOCS4 KRTAP10-8 PSMD13 RPLP2
Column: medi-104-e44002-s001.xlsx-Supplementary_table_6-Gene_877

Genes (7): PDE4B MAPK12 MED14 JUN ATP6V0C TGFA SPON2
Column: medi-104-e44002-s001.xlsx-Supplementary_table_6-Gene_878

Genes (7): LAMP1 CTBP1 HIPK1 AGTRAP COL4A5 ZNF571 OR51M1
Column: medi-104-e44002-s001.xlsx-Supplementary_table_6-Gene_879

Genes (7): POLR2L DRD1 LYPD5 KRTAP10-6 IHH DEFB128 H2AC6
Column: medi-104-e44002-s001.xlsx-Supplementary_table_6-Gene_880

Genes (6): OR6A2 GRB2 GNE POLR3C AGRN HDAC11
Column: medi-104-e44002-s001.xlsx-Supplementary_table_6-Gene_881

Genes (7): CTLA4 RPS27 OR6C70 DEFB131A TUBB4B UBE2J2 PCGF5
Column: medi-104-e44002-s001.xlsx-Supplementary_table_6-Gene_882

Genes (7): RYBP TRAPPC10 POLR1D ADAMTSL1 H2AX CHRM5 ZNF443
Column: medi-104-e44002-s001.xlsx-Supplementary_table_6-Gene_883

Genes (7): COX18 CD28 BPIFB4 ZNF792 NPY2R ADAMTS13 KRTAP1-1
Column: medi-104-e44002-s001.xlsx-Supplementary_table_6-Gene_884

Genes (7): ST6GALNAC6 MC2R THOC7 CD300E EHMT1 ERBB4 KRTAP24-1
Column: medi-104-e44002-s001.xlsx-Supplementary_table_6-Gene_885

Genes (7): RPL14 OR2V1 SPTBN4 FCAR ZNF707 PSMD6 MPI
Column: medi-104-e44002-s001.xlsx-Supplementary_table_6-Gene_886

Genes (7): OPLAH SAFB PF4 RELN DEFB132 NPM1 OR7A17
Column: medi-104-e44002-s001.xlsx-Supplementary_table_6-Gene_887

Genes (6): TOPBP1 ZNF746 LY6K DEFB105A KRTAP10-12 TAF7
Column: medi-104-e44002-s001.xlsx-Supplementary_table_6-Gene_888

Genes (7): DEFB107A DPM3 MEAF6 POLR2A LY6E OR6C76 KRT77
Column: medi-104-e44002-s001.xlsx-Supplementary_table_6-Gene_889

Genes (7): SOX2 FFAR3 MGAT4B POLR2H NF2 CYP11B2 KAZN
Column: medi-104-e44002-s001.xlsx-Supplementary_table_6-Gene_890

Genes (7): FBXL13 DEFB106A GSPT2 ZNF678 TAS2R60 CALR RFC4
Column: medi-104-e44002-s001.xlsx-Supplementary_table_6-Gene_891

Genes (7): KRTAP4-3 PSMC2 PBRM1 PTCH1 PTPN11 ZNF875 DEFB105B
Column: medi-104-e44002-s001.xlsx-Supplementary_table_6-Gene_892

Genes (6): GPC5 OR4C46 SEMA4A SLBP PRG2 ZNF101
Column: medi-104-e44002-s001.xlsx-Supplementary_table_6-Gene_893

Genes (7): IFNA10 SLC17A8 GRK1 ASB16 SRGAP3 ZNF691 PRKAG1
Column: medi-104-e44002-s001.xlsx-Supplementary_table_6-Gene_894

Genes (7): KRTAP5-3 ZNF716 OR4F5 DEFB106B RCC1 JOSD2 H2AZ1
Column: medi-104-e44002-s001.xlsx-Supplementary_table_6-Gene_895

Genes (7): ASGR2 PAK2 ZNF589 TLR5 WDR5 ZNF708 OR5D14
Column: medi-104-e44002-s001.xlsx-Supplementary_table_6-Gene_896

Genes (7): EVL OR5D18 ATRIP SPSB3 ISG15 ZNF804B MUC16
Column: medi-104-e44002-s001.xlsx-Supplementary_table_6-Gene_897

Genes (7): CARD9 TAS2R42 EPHB4 NPM1 CCNF ZNF721 PITX2
Column: medi-104-e44002-s001.xlsx-Supplementary_table_6-Gene_898

Genes (7): SAP30 SIAH1 AMDHD2 CNOT10 MAPK12 POLR2A FFAR4
Column: medi-104-e44002-s001.xlsx-Supplementary_table_6-Gene_899

Genes (7): NEU3 TUBB4B OR10T2 NCOR2 ZNF662 SGSH HAND2
Column: medi-104-e44002-s001.xlsx-Supplementary_table_6-Gene_900

Genes (7): PLA2G2A UBXN1 RGS9BP ZNF320 ICE1 CACNA1H SLC9A9
Column: medi-104-e44002-s001.xlsx-Supplementary_table_6-Gene_901

Genes (7): RICTOR TCF4 IFNA2 OR6P1 NKX2-5 SLC35C1 STX5
Column: medi-104-e44002-s001.xlsx-Supplementary_table_6-Gene_902

Genes (7): GRIN2A IL3 EXT1 LCE1B GNG2 SELL SYVN1
Column: medi-104-e44002-s001.xlsx-Supplementary_table_6-Gene_903

Genes (7): OR9Q1 H3C13 CSF2 MAML3 AP1S2 USP24 NHLRC3
Column: medi-104-e44002-s001.xlsx-Supplementary_table_6-Gene_904

Genes (7): SPRR2B CITED2 KLHL21 KPNA2 OR9Q2 ZNF530 HMGB1
Column: medi-104-e44002-s001.xlsx-Supplementary_table_6-Gene_905

Genes (7): CBX6 ALPL BGN SERPINA3 KRT39 PDE2A SAP30L
Column: medi-104-e44002-s001.xlsx-Supplementary_table_6-Gene_906

Genes (6): EPGN SLU7 TTLL10 H2AC7 TMEM63A CHEK2
Column: medi-104-e44002-s001.xlsx-Supplementary_table_6-Gene_907

Genes (7): ZNF703 CXCR3 SCN8A PPIA MXRA8 ZNF12 TRAK1
Column: medi-104-e44002-s001.xlsx-Supplementary_table_6-Gene_908

Genes (6): H2BC26 MYSM1 CD55 HEY1 QRFPR RPS17
Column: medi-104-e44002-s001.xlsx-Supplementary_table_6-Gene_909

Genes (7): ALG12 NTNG1 OR13F1 ARHGEF12 ZNF730 PRTN3 ZNF704
Column: medi-104-e44002-s001.xlsx-Supplementary_table_6-Gene_910

Genes (7): LCK P2RY4 KMT5A XRCC6 NLRP3 PDLIM7 HNF4G
Column: medi-104-e44002-s001.xlsx-Supplementary_table_6-Gene_911

Genes (7): CLDN5 SRGAP1 PIK3R4 MED30 FCGR3B RPL35A OR13C8
Column: medi-104-e44002-s001.xlsx-Supplementary_table_6-Gene_912

Genes (7): MME NR2C2AP B3GALNT2 INTS1 OR2AK2 AP2A2 AP2A1
Column: medi-104-e44002-s001.xlsx-Supplementary_table_6-Gene_913

Genes (7): TLR7 IRAK1 CDK5 H4C3 GPC6 CCK PEX13
Column: medi-104-e44002-s001.xlsx-Supplementary_table_6-Gene_914

Genes (7): H2AC20 NUP35 AKR1C1 KRT35 CHST6 PHAX GM2A
Column: medi-104-e44002-s001.xlsx-Supplementary_table_6-Gene_915

Genes (7): CD47 FBXO41 NPSR1 COX6C KREMEN1 LCE1C MAML2
Column: medi-104-e44002-s001.xlsx-Supplementary_table_6-Gene_916

Genes (6): CASP4 FOXO4 SRC SMC6 YWHAZ FPR3
Column: medi-104-e44002-s001.xlsx-Supplementary_table_6-Gene_917

Genes (7): TP53INP1 ZFP1 ACTG1 TGFA OR5W2 SIGLEC15 H3C12
Column: medi-104-e44002-s001.xlsx-Supplementary_table_6-Gene_918

Genes (7): DCAF16 MAML2 OR2T27 IGF2R SOCS3 PSMD12 INTS8
Column: medi-104-e44002-s001.xlsx-Supplementary_table_6-Gene_919

Genes (7): SNAPC3 FOXO4 OR52B6 H4C11 MED12 ALPG DYNC1H1
Column: medi-104-e44002-s001.xlsx-Supplementary_table_6-Gene_920

Genes (7): AMER1 ALPI H3C4 WRN OR6C75 PCBP2 H2BC21
Column: medi-104-e44002-s001.xlsx-Supplementary_table_6-Gene_921

Genes (7): GTF2A1 HOXA4 ZFP90 SRC ABRAXAS1 OR51I2 JAG2
Column: medi-104-e44002-s001.xlsx-Supplementary_table_6-Gene_922

Genes (7): PSMD12 KBTBD8 PCF11 OR7D2 KRTAP26-1 MUC6 NELFA
Column: medi-104-e44002-s001.xlsx-Supplementary_table_6-Gene_923

Genes (7): RTP5 SPTAN1 FSTL1 SERPINA1 UCMA NELFA H2BC13
Column: medi-104-e44002-s001.xlsx-Supplementary_table_6-Gene_924

Genes (7): RPS27L PELI1 ZNF479 RPS26 WNT7B IGFBP7 TAF3
Column: medi-104-e44002-s001.xlsx-Supplementary_table_6-Gene_925

Genes (7): RPL37A MC2R C5AR1 OR2AG2 TGFBR2 ZNF445 SNAPC4
Column: medi-104-e44002-s001.xlsx-Supplementary_table_6-Gene_926

Genes (7): SPTA1 H4C16 MYO5A TSC1 GP1BA SFTPA2 AGRN
Column: medi-104-e44002-s001.xlsx-Supplementary_table_6-Gene_927

Genes (7): TCN2 PRKAR1B EIF5A2 DDX21 H2BC12 GZMM ZNF74
Column: medi-104-e44002-s001.xlsx-Supplementary_table_6-Gene_928

Genes (7): ATG7 OR7A5 RPL12 PIP4P1 ALB RAD51D HGS
Column: medi-104-e44002-s001.xlsx-Supplementary_table_6-Gene_929

Genes (7): ATXN7 E2F7 ELANE MAPK11 OR6C6 KPNA7 DNM3
Column: medi-104-e44002-s001.xlsx-Supplementary_table_6-Gene_930

Genes (7): PSMD6 L3MBTL1 SPTAN1 OR6N2 ZNF335 PSMC3 MUC1
Column: medi-104-e44002-s001.xlsx-Supplementary_table_6-Gene_931

Genes (7): TUBA3C CPSF2 PSAP SP1 ADAMTS9 SV2B OR2G6
Column: medi-104-e44002-s001.xlsx-Supplementary_table_6-Gene_932

Genes (6): CFD OR56A5 FBXO40 TAF1D RPS4X PSMD13
Column: medi-104-e44002-s001.xlsx-Supplementary_table_6-Gene_933

Genes (7): NRG3 MYO1C QRFP ZNF696 KRTAP9-9 BRD7 RPN1
Column: medi-104-e44002-s001.xlsx-Supplementary_table_6-Gene_934

Genes (7): NKIRAS1 SENP2 ZNF267 COX11 KRTAP4-6 FZD9 ADAMTSL5
Column: medi-104-e44002-s001.xlsx-Supplementary_table_6-Gene_935

Genes (7): BAP1 ZNF202 IRS2 TFDP1 ZNF566 ADRB3 HRNR
Column: medi-104-e44002-s001.xlsx-Supplementary_table_6-Gene_936

Genes (7): CNR2 RFT1 RPL23A TAF10 IFNA1 RASA3 ZNF529
Column: medi-104-e44002-s001.xlsx-Supplementary_table_6-Gene_937

Genes (7): CYP2R1 PLCG2 UTS2B KRTAP4-5 WWOX LMO1 UBXN7
Column: medi-104-e44002-s001.xlsx-Supplementary_table_6-Gene_938

Genes (7): SLC36A2 DNM3 HOXC4 LEO1 ZNF749 OR14I1 RNF168
Column: medi-104-e44002-s001.xlsx-Supplementary_table_6-Gene_939

Genes (7): ZNF143 OR2L13 IRAK4 KRTAP13-1 PIGX THBS2 ZNF17
Column: medi-104-e44002-s001.xlsx-Supplementary_table_6-Gene_940

Genes (7): OR5K4 KPNA4 PRKCB SIRPA ZNF555 MELTF KRTAP4-1
Column: medi-104-e44002-s001.xlsx-Supplementary_table_6-Gene_941

Genes (7): CDC25A OR6M1 DEFB107B RPS23 RXRA ZNF3 NCOA6
Column: medi-104-e44002-s001.xlsx-Supplementary_table_6-Gene_942

Genes (7): PRR5 LDB1 ZNF606 FBXW12 ZNF75D OR8A1 SVIP
Column: medi-104-e44002-s001.xlsx-Supplementary_table_6-Gene_943

Genes (7): SHISA5 PLXNB3 BCR ZNF197 PIP4K2C CLEC4C AKR1C3
Column: medi-104-e44002-s001.xlsx-Supplementary_table_6-Gene_944

Genes (7): PRR5 FGF3 RNF123 OR6K2 YWHAB BPIFA1 RPL10A
Column: medi-104-e44002-s001.xlsx-Supplementary_table_6-Gene_945

Genes (7): CARD11 L1CAM SMAD3 TAF9B OR10J1 ASB5 ZNF732
Column: medi-104-e44002-s001.xlsx-Supplementary_table_6-Gene_946

Genes (7): TNFRSF18 KCNJ11 CALM1 SREBF2 ARSK OR2T2 NUDT21
Column: medi-104-e44002-s001.xlsx-Supplementary_table_6-Gene_947

Genes (7): OR2C3 RPL39 CEP290 PPARA CDK12 SLC35A1 CYP26C1
Column: medi-104-e44002-s001.xlsx-Supplementary_table_6-Gene_948

Genes (6): TLR5 PNP TEAD1 ZNF23 H2AC1 OR10S1
Column: medi-104-e44002-s001.xlsx-Supplementary_table_6-Gene_949

Genes (6): ZNF226 ZNF546 GALNT10 LELP1 NHLRC1 CD247
Column: medi-104-e44002-s001.xlsx-Supplementary_table_6-Gene_950

Genes (7): GRM7 ZNF180 CAPZA2 ISG15 SPRR2E TAF9B COG5
Column: medi-104-e44002-s001.xlsx-Supplementary_table_6-Gene_951

Genes (7): USP7 H3C14 ZNF668 B3GLCT OR8D1 USP49 APRT
Column: medi-104-e44002-s001.xlsx-Supplementary_table_6-Gene_952

Genes (7): CR1 ZNF286A PEX2 H2AC18 CD55 GATAD2A THSD4
Column: medi-104-e44002-s001.xlsx-Supplementary_table_6-Gene_953

Genes (7): RAD21 FCGR3A H3C15 TCEA1 ZNF641 ZKSCAN4 OR4Q2
Column: medi-104-e44002-s001.xlsx-Supplementary_table_6-Gene_954

Genes (7): KMT2D LIPN SBSPON AGRN TCEA1 OR2T3 PLPP4
Column: medi-104-e44002-s001.xlsx-Supplementary_table_6-Gene_955

Genes (7): ZNF70 LIPK DEFB110 OR5AC2 ZNF610 FOXK1 GTF2F2
Column: medi-104-e44002-s001.xlsx-Supplementary_table_6-Gene_956

Genes (7): ZFP69B DCAF13 HRH1 SLC24A5 LIPJ PSMB8 ZNF528
Column: medi-104-e44002-s001.xlsx-Supplementary_table_6-Gene_957

Genes (7): AGER MAFB ZFP69 OR14A16 SPRED3 ZNF701 KDM1B
Column: medi-104-e44002-s001.xlsx-Supplementary_table_6-Gene_958

Genes (7): OR52K1 NEU1 PRELP HNRNPK COL5A2 ZNF490 ZNF558
Column: medi-104-e44002-s001.xlsx-Supplementary_table_6-Gene_959

Genes (7): PSMB8 RPL14 PRDX2 ZNF626 HSPA1B ASB11 OR11G2
Column: medi-104-e44002-s001.xlsx-Supplementary_table_6-Gene_960

Genes (7): PIGA NELFB CSNK2B LAMTOR4 MLST8 HSPA1A ARHGEF12
Column: medi-104-e44002-s001.xlsx-Supplementary_table_6-Gene_961

Genes (7): MAOA HCAR1 CSNK2B ZNF597 ZNF793 VCP POU5F1
Column: medi-104-e44002-s001.xlsx-Supplementary_table_6-Gene_962

Genes (7): KRTAP5-11 ZNF383 POLR2G OR2T4 SUPT5H HLA-C PIGO
Column: medi-104-e44002-s001.xlsx-Supplementary_table_6-Gene_963

Genes (7): ZNF669 WRN SRC CTNNB1 MUC21 KRTAP5-10 PPIA
Column: medi-104-e44002-s001.xlsx-Supplementary_table_6-Gene_964

Genes (7): OR8B8 DEFB121 ZNF559 DDIT4 FOLR2 KRTAP9-3 POM121
Column: medi-104-e44002-s001.xlsx-Supplementary_table_6-Gene_965

Genes (7): XRCC6 RBPJ KRTAP4-8 LRR1 OR1J2 GTF2F2 LILRB3
Column: medi-104-e44002-s001.xlsx-Supplementary_table_6-Gene_966

Genes (7): HLA-E KRTAP1-4 OR10D3 CHM FGF16 KBTBD6 BMI1
Column: medi-104-e44002-s001.xlsx-Supplementary_table_6-Gene_967

Genes (7): KRT40 H2AX KCTD6 LRP10 VDAC2 CD177 NCOR2
Column: medi-104-e44002-s001.xlsx-Supplementary_table_6-Gene_968

Genes (7): KRT25 MOBP ABRAXAS2 MYO18A PSMB10 OR6N1 ZNF548
Column: medi-104-e44002-s001.xlsx-Supplementary_table_6-Gene_969

Genes (7): C5AR1 HDAC2 ZNF563 LARGE2 MUC12 ING5 SPINK9
Column: medi-104-e44002-s001.xlsx-Supplementary_table_6-Gene_970

Genes (7): PSENEN PSMC3 CDC40 NOC2L OR51D1 NF1 CFI
Column: medi-104-e44002-s001.xlsx-Supplementary_table_6-Gene_971

Genes (7): HTN3 POLR3D NELFB AGBL2 PSMB10 OR13G1 MAML3
Column: medi-104-e44002-s001.xlsx-Supplementary_table_6-Gene_972

Genes (7): ZNF567 ING2 KRT6A MVB12B OR2L5 KLRC2 ADAMTS15
Column: medi-104-e44002-s001.xlsx-Supplementary_table_6-Gene_973

Genes (7): RAB8B CLEC6A KRT81 COXFA4 KPNA5 ZNF30 OR6Y1
Column: medi-104-e44002-s001.xlsx-Supplementary_table_6-Gene_974

Genes (7): AP2A1 TET2 DEFB134 FBN1 BCO2 CGB5 KRTAP12-3
Column: medi-104-e44002-s001.xlsx-Supplementary_table_6-Gene_975

Genes (7): E2F6 BTRC DEFB135 KRTAP10-2 SRC OR11L1 ARID2
Column: medi-104-e44002-s001.xlsx-Supplementary_table_6-Gene_976

Genes (7): ITSN1 NMB SENP8 MECP2 SND1 ZNF573 DEFB136
Column: medi-104-e44002-s001.xlsx-Supplementary_table_6-Gene_977

Genes (7): KRTAP5-6 AR PSMD12 DEFA1 OR6C74 COPS2 ZNF33A
Column: medi-104-e44002-s001.xlsx-Supplementary_table_6-Gene_978

Genes (7): CUL5 ZNF600 KRTAP5-2 GTF2E2 ZNF354A HLA-A PSAP
Column: medi-104-e44002-s001.xlsx-Supplementary_table_6-Gene_979

Genes (6): ZKSCAN3 SYNGAP1 PRELID1 KRTAP5-1 TAF10 OR5B17
Column: medi-104-e44002-s001.xlsx-Supplementary_table_6-Gene_980

Genes (6): GPRIN1 SLC22A5 ONECUT3 ZNF724 OR52M1 LEO1
Column: medi-104-e44002-s001.xlsx-Supplementary_table_6-Gene_981

Genes (6): OR8G1 NR0B1 TMED3 PDGFA PAX5 RNPS1
Column: medi-104-e44002-s001.xlsx-Supplementary_table_6-Gene_982

Genes (6): OR1S2 DOK6 ZNF676 CRADD SLC2A10 HSP90B1
Column: medi-104-e44002-s001.xlsx-Supplementary_table_6-Gene_983

Genes (6): KRTAP19-8 COG1 OR5H2 MIB2 ZNF699 SIN3A
Column: medi-104-e44002-s001.xlsx-Supplementary_table_6-Gene_984

Genes (6): DCTN5 KRTAP27-1 ZNF250 KEL ATG7 ZNF764
Column: medi-104-e44002-s001.xlsx-Supplementary_table_6-Gene_985

Genes (5): ZNF79 ZNF747 AVPR1B COL6A6 SMAD3
Column: medi-104-e44002-s001.xlsx-Supplementary_table_6-Gene_986

Genes (6): KRTAP16-1 RPS26 ZNF681 MBD6 GRK6 CHD3
Column: medi-104-e44002-s001.xlsx-Supplementary_table_6-Gene_987

Genes (6): KRTAP29-1 PDIA3 SUPT5H RPL37A YWHAG AKR1B10
Column: medi-104-e44002-s001.xlsx-Supplementary_table_6-Gene_988

Genes (6): ZNF471 B4GALNT2 ZNF778 OR2T6 KRTAP9-6 TAF13
Column: medi-104-e44002-s001.xlsx-Supplementary_table_6-Gene_989

Genes (6): ZNF212 GOLGA2 ZNF493 ADAMTSL2 KRTAP4-11 LPAR1
Column: medi-104-e44002-s001.xlsx-Supplementary_table_6-Gene_990

Genes (6): ZKSCAN7 ZNF282 KRTAP4-9 DOLPP1 OR2L3 SLC22A12
Column: medi-104-e44002-s001.xlsx-Supplementary_table_6-Gene_991

Genes (6): KRTAP2-3 FBXO22 OR5B21 ZNF729 HES5 CDK1
Column: medi-104-e44002-s001.xlsx-Supplementary_table_6-Gene_992

Genes (6): RTP2 ZNF565 NOD2 RPL12 UBB KRTAP2-1
Column: medi-104-e44002-s001.xlsx-Supplementary_table_6-Gene_993

Genes (6): IRAK4 WDR5 ENGASE CNGA1 KRTAP3-3 FOS
Column: medi-104-e44002-s001.xlsx-Supplementary_table_6-Gene_994

Genes (6): FN3K OR2M2 RPS4X ZNF34 SMAD1 KRTAP3-2
Column: medi-104-e44002-s001.xlsx-Supplementary_table_6-Gene_995

Genes (5): AKR1C4 KRTAP3-1 RAB8A AVPR1B ZNF140
Column: medi-104-e44002-s001.xlsx-Supplementary_table_6-Gene_996

Genes (6): MVD CALM1 CSF2RA ZNF774 KRTAP12-4 RNF34
Column: medi-104-e44002-s001.xlsx-Supplementary_table_6-Gene_997

Genes (6): PPM1D TRAPPC2L KRTAP10-3 OR10G6 RPL23A PTPN1
Column: medi-104-e44002-s001.xlsx-Supplementary_table_6-Gene_998

Genes (6): ZNF124 TUBA1A SLC29A3 TRIAP1 ABCA4 KRTAP6-3
Column: medi-104-e44002-s001.xlsx-Supplementary_table_6-Gene_999

Genes (6): TUBA1C SPRED2 ZNF160 GRM3 ZNF569 NRAS
Column: medi-104-e44002-s001.xlsx-Supplementary_table_6-Gene_1000

Genes (6): GFPT1 RAB4B KRTAP2-4 SUCNR1 ZNF415 ZNF777
Column: medi-104-e44002-s001.xlsx-Supplementary_table_6-Gene_1001

Genes (6): ZNF775 TXNRD1 RPS29 ZNF692 TRAPPC9 ARHGEF15
Column: medi-104-e44002-s001.xlsx-Supplementary_table_6-Gene_1002

Genes (6): ITGA1 CTNND1 ZNF605 PSCA JUNB GRK5
Column: medi-104-e44002-s001.xlsx-Supplementary_table_6-Gene_1003

Genes (6): ZNF799 MEF2B OR10R2 LY6D ZNF439 SLC34A3
Column: medi-104-e44002-s001.xlsx-Supplementary_table_6-Gene_1004

Genes (6): ESRRG OR10Z1 KRTAP2-2 ZNF440 CALM1 EEF2
Column: medi-104-e44002-s001.xlsx-Supplementary_table_6-Gene_1005

Genes (6): POLR1C ZSWIM8 OTUB1 OR2T5 NCOR2 PAPSS2
Column: medi-104-e44002-s001.xlsx-Supplementary_table_6-Gene_1006

Genes (6): SLC9A6 RAB26 ZNF562 ARHGEF28 HDAC2 OR2L2
Column: medi-104-e44002-s001.xlsx-Supplementary_table_6-Gene_1007

Genes (6): DDB1 ABCA4 ZNF782 OR6K3 ZNF561 KRTAP10-4
Column: medi-104-e44002-s001.xlsx-Supplementary_table_6-Gene_1008

Genes (6): NPY4R KRTAP10-1 COPS6 ZNF584 ZNF136 DLL1
Column: medi-104-e44002-s001.xlsx-Supplementary_table_6-Gene_1009

Genes (6): RPTN ZNF274 RAB4A RPL10A OR13C3 ZKSCAN5
Column: medi-104-e44002-s001.xlsx-Supplementary_table_6-Gene_1010

Genes (7): KRTAP10-9 APOM LOC102723407 ZNF33B ZIK1 MGAT2 MTOR
Column: medi-104-e44002-s001.xlsx-Supplementary_table_6-Gene_1011

Genes (6): ZNF431 KRTAP1-5 CD247 NMS BMI1 HDAC3
Column: medi-104-e44002-s001.xlsx-Supplementary_table_6-Gene_1012

Genes (6): ZNF418 OR2H2 RPL39 KRTAP10-10 KCTD6 RHNO1
Column: medi-104-e44002-s001.xlsx-Supplementary_table_6-Gene_1013

Genes (6): ZNF700 ZNF540 ARF4 KRTAP12-2 FOXO6 GABBR1
Column: medi-104-e44002-s001.xlsx-Supplementary_table_6-Gene_1014

Genes (6): COG7 PLXNA4 MAML3 ZNF570 PSMB8 OR2H1
Column: medi-104-e44002-s001.xlsx-Supplementary_table_6-Gene_1015

Genes (7): RAB31 NOTCH4 NRAS MLLT3 OR11A1 H2AC7 CEBPD
Column: medi-104-e44002-s001.xlsx-Supplementary_table_6-Gene_1016

Genes (7): ZFP28 KRTAP1-3 RRM2 RNF5 OR14J1 ING2 CHUK
Column: medi-104-e44002-s001.xlsx-Supplementary_table_6-Gene_1017

Genes (7): H2BC26 UBA52 AXIN2 NELFE OR2J2 PTEN LAT
Column: medi-104-e44002-s001.xlsx-Supplementary_table_6-Gene_1018

Genes (7): ZNF705A PSMB11 TNIP2 NCKIPSD OR2J3 ZNF556 NEU1
Column: medi-104-e44002-s001.xlsx-Supplementary_table_6-Gene_1019

Genes (7): ZNF554 HSPA1A KIF4B ZNF585A OR2J1 RNF181 TREX1
Column: medi-104-e44002-s001.xlsx-Supplementary_table_6-Gene_1020

Genes (7): RPL41 OR2B3 ATP6V1G2 MUC21 ZNF138 CYCS TMEM129
Column: medi-104-e44002-s001.xlsx-Supplementary_table_6-Gene_1021

Genes (7): OR2W1 KRTAP21-3 TP53RK ZNF429 FEM1B KLRK1 AKT1S1
Column: medi-104-e44002-s001.xlsx-Supplementary_table_6-Gene_1022

Genes (7): IFNA7 ZNF470 COMMD8 GPR20 CLP1 PSENEN RPS18
Column: medi-104-e44002-s001.xlsx-Supplementary_table_6-Gene_1023

Genes (7): ZNF100 AR OR5D16 PSMB10 CPNE1 BANP KRTAP25-1
Column: medi-104-e44002-s001.xlsx-Supplementary_table_6-Gene_1024

Genes (7): OR5L2 TNF UBE2V2 RAD9A DEFB113 MUC12 ZNF398
Column: medi-104-e44002-s001.xlsx-Supplementary_table_6-Gene_1025

Genes (6): ZNF738 PCSK9 ELOA2 PDE7A H2BC15 ZSCAN25
Column: medi-104-e44002-s001.xlsx-Supplementary_table_6-Gene_1026

Genes (7): MUC5AC NUP62 ZNF441 NSMCE1 ZNF596 OR6C68 RPS28
Column: medi-104-e44002-s001.xlsx-Supplementary_table_6-Gene_1027

Genes (7): OR6C65 RAB3B H2BC12L ZNF420 CEP43 DDX3X RARG
Column: medi-104-e44002-s001.xlsx-Supplementary_table_6-Gene_1028

Genes (7): DEFB116 SUPT4H1 LMAN2 LCE6A ZNF621 OR6C3 H4C3
Column: medi-104-e44002-s001.xlsx-Supplementary_table_6-Gene_1029

Genes (7): KRTAP9-2 RAB24 KAT5 SRC DEFB115 OR6C1 NRAS
Column: medi-104-e44002-s001.xlsx-Supplementary_table_6-Gene_1030

Genes (7): PSMB9 ADRB2 ZNF680 OR52E6 ZNF679 PPP3R1 CHUK
Column: medi-104-e44002-s001.xlsx-Supplementary_table_6-Gene_1031

Genes (7): LCE1F GPC2 UMOD UBA52 ESRRA ZNF682 OR52J3
Column: medi-104-e44002-s001.xlsx-Supplementary_table_6-Gene_1032

Genes (7): PSMB11 ZNF483 KRTAP13-3 OR51A2 GP2 ZNF772 HEXA
Column: medi-104-e44002-s001.xlsx-Supplementary_table_6-Gene_1033

Genes (7): KRTAP9-1 SMARCC1 OR51A4 ZNF257 RPS29 HLA-B SIN3A
Column: medi-104-e44002-s001.xlsx-Supplementary_table_6-Gene_1034

Genes (6): SDC2 ITSN1 H3C12 ZNF417 KRTAP4-7 GTF2H4
Column: medi-104-e44002-s001.xlsx-Supplementary_table_6-Gene_1035

Genes (7): CD52 OR10C1 GALT C4B KRTAP10-5 ZNF785 TNFRSF10D
Column: medi-104-e44002-s001.xlsx-Supplementary_table_6-Gene_1036

Genes (7): TNFRSF10C ALG3 CRIPTO IFNA14 CCDC8 PSMD12 OR5K3
Column: medi-104-e44002-s001.xlsx-Supplementary_table_6-Gene_1037

Genes (7): ORM2 H4C11 NABP1 TAS2R19 KRTAP5-8 NEURL1B MUC15
Column: medi-104-e44002-s001.xlsx-Supplementary_table_6-Gene_1038

Genes (7): BLM RPL36A PSMD1 TAS2R50 INO80E MUC5AC ORM1
Column: medi-104-e44002-s001.xlsx-Supplementary_table_6-Gene_1039

Genes (6): VAMP2 ARPC4 KRABD5 TAS2R14 DEFB130A GPS1
Column: medi-104-e44002-s001.xlsx-Supplementary_table_6-Gene_1040

Genes (7): DEFB130B PLK3 KRTAP9-4 MUC17 UBA52 TRIM33 TAS2R13
Column: medi-104-e44002-s001.xlsx-Supplementary_table_6-Gene_1041

Genes (7): ZNF791 MUC3A IFNA13 PSMB11 OR2A42 ARPC1A ZNF655
Column: medi-104-e44002-s001.xlsx-Supplementary_table_6-Gene_1042

Genes (7): IFNA17 ACKR1 OTUD3 PHC3 SPRR2A ZNF786 RPL41
Column: medi-104-e44002-s001.xlsx-Supplementary_table_6-Gene_1043

Genes (6): ZNF517 OTUD7A ARHGEF35 NFAM1 CBX2 EFNA4
Column: medi-104-e44002-s001.xlsx-Supplementary_table_6-Gene_1044

Genes (7): KRTAP10-11 OR2F1 RPS18 ZNF675 IFNA4 MGA CHD3
Column: medi-104-e44002-s001.xlsx-Supplementary_table_6-Gene_1045

Genes (7): ZNF860 NRAS LEFTY1 EXO1 UBE2E3 TXNDC5 CYP21A2
Column: medi-104-e44002-s001.xlsx-Supplementary_table_6-Gene_1046

Genes (6): GPC2 HTT TRAPPC1 TUBA4B RPS28 SNAPC5
Column: medi-104-e44002-s001.xlsx-Supplementary_table_6-Gene_1047

Genes (7): KRTAP19-3 HLA-A UBE2E1 H3C4 GPSM3 ZNF266 TLR9
Column: medi-104-e44002-s001.xlsx-Supplementary_table_6-Gene_1048

Genes (7): LCE3C S1PR3 ZNF665 APOBEC3G NANP CFB NR1D2
Column: medi-104-e44002-s001.xlsx-Supplementary_table_6-Gene_1049

Genes (7): SPRR2F ATR USP47 ZNF624 DEFA3 LTB4R PSMB9
Column: medi-104-e44002-s001.xlsx-Supplementary_table_6-Gene_1050

Genes (6): KRTAP19-7 PSMD2 GLB1 RPL36A ZNF615 LTB4R2
Column: medi-104-e44002-s001.xlsx-Supplementary_table_6-Gene_1051

Genes (6): DDIT3 KRTAP5-7 CDK1 UGT1A1 SERPINB13 CCL27
Column: medi-104-e44002-s001.xlsx-Supplementary_table_6-Gene_1052

Genes (7): UBB NPPA ACY1 ZNF433 PSMB9 KRTAP4-2 NPS
Column: medi-104-e44002-s001.xlsx-Supplementary_table_6-Gene_1053

Genes (7): GNAT3 KRTAP20-1 UGT1A4 NFRKB MED16 ZNF460 DEFA1B
Column: medi-104-e44002-s001.xlsx-Supplementary_table_6-Gene_1054

Genes (6): B3GNT2 TAF13 ARHGEF33 CEBPA ALG11 CCNE2
Column: medi-104-e44002-s001.xlsx-Supplementary_table_6-Gene_1055

Genes (6): CHMP4A H2AJ ZNF461 GCGR TMED10 ZNF519
Column: medi-104-e44002-s001.xlsx-Supplementary_table_6-Gene_1056

Genes (7): SMAD1 SMAD2 LYN MIF OR6B1 CAPNS2 OCLN
Column: medi-104-e44002-s001.xlsx-Supplementary_table_6-Gene_1057

Genes (6): H4C16 INS PPP3R1 CUX1 ZNF25 CDH2
Column: medi-104-e44002-s001.xlsx-Supplementary_table_6-Gene_1058

Genes (7): ITGB3 KRTAP5-9 OR2A5 RMI2 CRCP COMMD5 ZNF790
Column: medi-104-e44002-s001.xlsx-Supplementary_table_6-Gene_1059

Genes (6): OR4A5 SOCS6 SPON1 H2BC12 ZNF77 TUBB3
Column: medi-104-e44002-s001.xlsx-Supplementary_table_6-Gene_1060

Genes (7): ARPC4 ITGB3 TAS2R41 TEAD4 TTLL6 NR2F1 RPL17
Column: medi-104-e44002-s001.xlsx-Supplementary_table_6-Gene_1061

Genes (7): ZNF677 FDX2 TUBB8 OR2A12 ZNF169 ARPC1A RNF139
Column: medi-104-e44002-s001.xlsx-Supplementary_table_6-Gene_1062

Genes (6): RBM8A ZNF311 DNAJC24 SFN SLC6A14 PLEKHO2
Column: medi-104-e44002-s001.xlsx-Supplementary_table_6-Gene_1063

Genes (6): RPL17 OR1C1 FUT3 OPN1MW ZNF613 ZNF347
Column: medi-104-e44002-s001.xlsx-Supplementary_table_6-Gene_1064

Genes (6): SRGAP2 ZNF71 OR2F2 IKBKG TADA3 CSTF3
Column: medi-104-e44002-s001.xlsx-Supplementary_table_6-Gene_1065

Genes (6): YES1 OR6X1 SOCS5 TAF15 H4C15 ZNF560
Column: medi-104-e44002-s001.xlsx-Supplementary_table_6-Gene_1066

Genes (6): GPX2 OR2A25 C1GALT1C1 SERPINB10 H4C14 GTF2H5
Column: medi-104-e44002-s001.xlsx-Supplementary_table_6-Gene_1067

Genes (6): ZNF667 POM121C MUC7 H2AC19 TAS2R40 FOXG1
Column: medi-104-e44002-s001.xlsx-Supplementary_table_6-Gene_1068

Genes (6): CD24 OR2A14 TAF9 ASXL1 ZNF649 ZNF135
Column: medi-104-e44002-s001.xlsx-Supplementary_table_6-Gene_1069

Genes (6): ZNF248 FGG TICAM2 OR4C12 COX8A KRTAP10-7
Column: medi-104-e44002-s001.xlsx-Supplementary_table_6-Gene_1070

Genes (6): GRIN2B PSMB3 ZNF544 FGA BDNF OR2A1
Column: medi-104-e44002-s001.xlsx-Supplementary_table_6-Gene_1071

Genes (7): ZNF770 H4C12 CDK5R1 SPSB1 OR4E2 ACACA NME2
Column: medi-104-e44002-s001.xlsx-Supplementary_table_6-Gene_1072

Genes (6): DDOST OR2A2 FBXL14 TFDP1 H2BC14 SLC38A9
Column: medi-104-e44002-s001.xlsx-Supplementary_table_6-Gene_1073

Genes (5): ZNF607 OR6V1 PTEN RPS4Y2 TOP3A
Column: medi-104-e44002-s001.xlsx-Supplementary_table_6-Gene_1074

Genes (7): SLC37A4 H3C8 PRND CFHR1 OR52I2 ZNF334 TGIF1
Column: medi-104-e44002-s001.xlsx-Supplementary_table_6-Gene_1075

Genes (5): TAS2R46 ZNF485 H2AB1 NR2C2 FBXW10
Column: medi-104-e44002-s001.xlsx-Supplementary_table_6-Gene_1076

Genes (5): SCG2 OR2M3 CAVIN1 ZKSCAN8 UBE2V1
Column: medi-104-e44002-s001.xlsx-Supplementary_table_6-Gene_1077

Genes (6): C4A ZNF442 RAB33B TBL1XR1 H4C6 OR4F3
Column: medi-104-e44002-s001.xlsx-Supplementary_table_6-Gene_1078

Genes (6): OR5H6 H2BC17 HBB PIDD1 LAMB2 ZNF26
Column: medi-104-e44002-s001.xlsx-Supplementary_table_6-Gene_1079

Genes (6): OR5H1 JUN USP19 TXNRD1 H3C6 TARM1
Column: medi-104-e44002-s001.xlsx-Supplementary_table_6-Gene_1080

Genes (6): OR5K2 ZNF583 EPPIN-WFDC6 CSTF2T NEGR1 H4C13
Column: medi-104-e44002-s001.xlsx-Supplementary_table_6-Gene_1081

Genes (6): H3C11 POLR2L ZBTB35 OR52I1 ZNF568 ATP6V1E2
Column: medi-104-e44002-s001.xlsx-Supplementary_table_6-Gene_1082

Paper: PMC12384828 (part 20 of 21)
